Source: Rummagene, which extracts columns of genes from supplementary tables. Genes are given as human symbols even where the study used another organism, and not in the table's order.

Genes (6): B3GAT1, CD5, CD7, MME, MS4A1, PTPRC
Column: ABI2009-247646.nxml--Ab1
Caption: entire panel of markers is designed for immunophenotyping of lymphomas in a clinical setting (**Table 2**)  Summary of the antibody markers used in the CLL dataCD11CD14CD19ZAP70CD2CD56CD4CD23IgGIgG1/IgG2aLambda

Genes (7): CD14, CD19, CD2, CD4, FCER2, NCAM1, ZAP70
Column: ABI2009-247646.nxml--Ab2

Paper: PMC2798116
